Paper: PMC8444148 (part 2 of 2)
Source: Rummagene, which extracts columns of genes from supplementary tables. Genes are given as human symbols even where the study used another organism, and not in the table's order.

Column: NIHMS1529754-supplement-1529754_Tab_S2.xlsx-downregulated_in_ATF4OE-Unnamed_1
Caption: used and a fold change threshold was set at log2 (fold change) > ±1 (**Supplementary Table 2**)
Genes (1428): ABCA1 ABCA8 ABHD11 ABLIM1 ABTB1 ABTB3 ACADVL ACE2 ACOT1 ACOX2 ACP6 ACSF2 ACSS1 ACSS3 ACTA2 ACTN1 ACVRL1 ADA2 ADAM12 ADAM19 ADAM33 ADAMTS1 ADAMTS12 ADAMTS14 ADAMTS15 ADAMTS16 ADAMTS18 ADAMTS8 ADAMTS9 ADCY8 ADCYAP1R1 ADGRA2 ADGRG2 ADORA2B ADPRH ADRB2 AEBP1 AFAP1L2 AFF1 AFF3 AGA AGPAT2 AGPAT3 AGT AHNAK AJAP1 AJUBA AK4 AKAP19 ALDH1A1 ALDH1A2 ALDH1L1 ALG2 ALKAL1 ALOX15 ALOX5 ALOXE3 ALPK2 ALX4 AMOT AMZ2 ANGPT1 ANGPTL2 ANKRD1 ANKRD29 ANO2 ANTXR2 ANXA1 ANXA11 ANXA2R ANXA3 APCDD1 APCDD1L APLNR APOBEC3B APOE APOL2 APOL6 AQP1 AQP4 AQP5 AR ARAP1 ARAP2 ARHGAP24 ARHGAP26 ARHGAP29 ARHGAP31 ARHGAP42 ARHGEF1 ARHGEF17 ARHGEF3 ARHGEF37 ARHGEF5 ARHGEF6 ARL4A ARMC3 ARMCX5 ARPC3 ARSD ARSI ASPDH ASPN ASS1 ASTE1 ASXL2 ATF3 ATL3 ATOH1 ATOH8 ATP11C ATP13A5 ATP1A2 ATP2B1 ATP6V1C2 ATP8B1 AXIN2 B3GALNT1 B3GALT5 B3GLCT B3GNT9 B4GALT1 BAALC BACE2 BAG3 BAIAP3 BAMBI BARHL1 BATF3 BBOX1 BCAR3 BCO1 BEST4 BEX5 BHLHE40 BHLHE41 BMAL1 BMP1 BMP2 BMP4 BMP5 BMP6 BNC1 BNC2 BOC BTC C10orf105 C10orf62 C19orf38 C19orf81 C1QL1 C1QL4 C1R C22orf31 C2CD2 C3orf70 C4A C4B C5orf46 C6orf118 C7orf57 CA14 CA4 CABS1 CACHD1 CADPS2 CALCB CALHM5 CAPN3 CARD10 CAST CASZ1 CAV1 CAV2 CAVIN1 CAVIN2 CBLN1 CBLN3 CCBE1 CCDC102A CCDC125 CCDC146 CCDC154 CCDC160 CCDC170 CCDC190 CCDC3 CCDC60 CCDC80 CCIN CCL25 CCN1 CCN2 CCR1 CCS CD109 CD2 CD248 CD36 CD38 CD4 CD44 CD9 CD93 CDC42BPG CDC42EP1 CDC42EP5 CDH13 CDH6 CDHR3 CDK16 CDKN2B CDON CEBPB CEBPD CENPVL3 CEP192 CEP85L CER1 CERCAM CES3 CFAP43 CFAP47 CFAP70 CFI CFLAR CGNL1 CHAD CHCHD2 CHD1L CHM CHRFAM7A CHRNA10 CHST13 CHST15 CIMAP1B CIMIP5 CLCF1 CLDN1 CLDN3 CLDN9 CLEC11A CLEC18A CLEC18B CLEC2A CLEC2D CLIC2 CLIC6 CLMN CLSTN2 CLYBL CMYA5 CNFN CNKSR3 CNN1 CNTN2 CNTNAP3 COBL COBLL1 COG4 COL12A1 COL14A1 COL16A1 COL17A1 COL18A1 COL1A1 COL1A2 COL21A1 COL22A1 COL23A1 COL27A1 COL2A1 COL3A1 COL4A4 COL4A5 COL4A6 COL5A1 COL5A2 COL5A3 COL6A1 COL6A2 COL6A3 COL8A1 COL8A2 COL9A1 COL9A2 COLEC12 COLGALT2 COMT COPZ2 CP CPA4 CPAMD8 CPEB1 CPNE9 CPS1 CPT1A CPVL CPXM2 CRABP2 CRACDL CREB3L1 CREB3L2 CRISPLD2 CRYAB CRYBB3 CRYZ CSF1 CSNK1D CSPG4 CSRNP1 CTBS CTF1 CTNNA3 CTPS2 CTSA CTSH CTSL CTSO CUBN CXCL12 CXCL14 CXCL2 CXCL3 CXCL5 CXCL6 CYBRD1 CYP1B1 CYP24A1 CYP2E1 CYP39A1 CYS1 DAB2 DACH2 DACT2 DAPL1 DCDC2B DCN DCT DDB2 DDIT4L DDO DDR2 DDX56 DDX60 DDX60L DECR1 DEF6 DENND2B DHRS4 DIAPH2 DIPK1C DISP1 DKK1 DKK2 DLC1 DLEC1 DMD DMGDH DMKN DMRT3 DNAH5 DNAI3 DNAJB2 DNAJC15 DNAJC22 DNAJC3 DNPEP DOCK10 DOK7 DRC1 DRC11 DRC4 DRD1 DRD2 DRGX DSC2 DSP DTX3L DUSP5 DUX4 DYNLT5 ECHDC2 ECM2 EDA EDA2R EDAR EDN1 EDN3 EDNRA EDNRB EFHC2 EFHD1 EGFL6 EGFR EGLN3 EHD2 EHD4 ELF4 ELK3 ELN EMC10 EMILIN1 EMP1 EMP2 EMP3 ENO3 ENOSF1 ENPEP ENPP2 EOGT EPAS1 EPB41L3 EPHA7 EPHX2 EPOP EPPK1 ERAP1 ERAP2 ERICH2 ERN1 ESPN EVA1A EVC EYA2 EYA4 F5 F8 FAM110C FAM110D FAM111A FAM114A1 FAM117A FAM135B FAM163A FAM167A FAM174B FAM180B FAM20A FAM43A FAM47E-STBD1 FAM89A FAM90A1 FAM90A14 FAP FAS FAT1 FBLN2 FBLN5 FBN1 FBN2 FBXO2 FCGBP FCGRT FECH FER1L6 FGF1 FGF17 FGF18 FHIP1A FHL5 FIBIN FICD FLNB FLNC FLT1 FLVCR2 FMO1 FMO4 FMOD FN1 FNDC1 FNDC7 FOLR1 FOSL1 FOSL2 FOXA1 FOXA2 FOXB1 FOXC1 FOXC2 FOXD4L4 FOXD4L5 FOXF1 FOXF2 FOXJ1 FOXL2 FOXO1 FOXS1 FRAS1 FREM1 FREM2 FRMD6 FRMPD3 FRMPD4 FRZB FUCA2 FYB2 FZD6 GABRE GABRR2 GAL3ST2 GALNT12 GALNT3 GALNT5 GASK1A GASK1B GATA6 GATM GBP1 GBX2 GCFC2 GCNT4 GDF10 GDF7 GDNF GDPD2 GEMIN8 GFAP GFRA2 GGACT GGT5 GGTA1 GHDC GHR GHRHR GJA1 GJD3 GLI1 GLIPR1 GLT8D2 GMPPB GMPR GNG11 GNG12 GOLGA8A GOLGA8B GOLGA8F GOLGA8H GOLGA8J GOLGA8K GOLGA8M GOLGA8N GOLGA8O GOLGA8Q GOLGA8R GOLGA8S GOLGA8T GPC3 GPD2 GPNMB GPR35 GPR87 GPRASP1 GPX7 GREB1L GREM1 GRID2 GRIN2A GRIN2C GRM1 GRM8 GRPR GRTP1 GSN GSTM2 GSTM4 GUCY2F GXYLT2 GYG1 GYG2 GYPC H3C6 H4C8 HACD4 HADHB HDAC8 HEG1 HEPH HEPHL1 HERC5 HGF HLA-A HLA-B HLA-DRA HMCN1 HMCN2 HMOX1 HMX1 HNMT HOGA1 HOXA2 HOXA3 HOXA5 HOXA6 HOXA7 HOXB2 HOXB3 HOXB4 HOXB5 HOXB6 HOXB8 HOXB9 HOXD3 HOXD4 HPX HRH1 HS3ST1 HS3ST3A1 HS3ST4 HSD11B2 HSD17B2 HSPA1L HSPB8 HTR2C HTRA1 HYAL4 IBSP ICAM1 ICOSLG ID3 IFI35 IFIH1 IFIT1B IFIT2 IFIT3 IFITM10 IFITM2 IFITM3 IFTAP IGDCC4 IGFBP3 IGFBP7 IGSF1 IGSF5 IL13RA1 IL17B IL17RA IL1A IL2RB IL32 IL34 IL4R IL6R IL6ST ILDR2 IMPG2 INHBA INHBB INHBE INPP4B INSYN2B IPO4 IQSEC2 IRAG1 IRF4 IRS4 IRX1 IRX2 IRX3 IRX5 IRX6 ISG20 ISLR ITGA11 ITGA5 ITGA7 ITGA9 ITGB3 ITGB4 ITPKB ITPR1 ITPR2 ITPRIPL2 JADE3 JAM2 JCAD JHY JOSD2 JPH2 KATNAL2 KAZALD1 KCNG2 KCNIP3 KCNJ2 KCNJ4 KCNK13 KCNK15 KCNK6 KCNMB1 KCNQ1 KCNQ4 KCTD14 KDM6A KIAA1217 KIAA1614 KIAA1671 KIF26B KIRREL2 KL KLF2 KLF5 KLHDC7B KLHL4 KLRF2 KLRG2 KREMEN1 KRT18 KRTAP2-3 LAMA3 LAMA4 LAMB1 LAMB2 LAMC1 LAMP3 LASP1NB LBX1 LCN9 LDHD LDLRAD4 LDLRAP1 LGALS1 LGI1 LGR4 LHFPL1 LHFPL2 LIF LIMS2 LIPT2 LMCD1 LMOD1 LMX1A LMX1B LONRF3 LPAR3 LPCAT2 LRATD2 LRBA LRIG3 LRP10 LRP1B LRRC2 LRRC27 LRRC4B LRRC9 LSMEM1 LSMEM2 LSR LTB4R2 LTBP3 LUM LXN LYN LYNX1 MAB21L2 MAFA MAL MALRD1 MAMLD1 MAN1A1 MAN2A1 MAN2C1 MAOB MAP10 MAP1LC3C MAP3K5 MAP3K8 MAP7 MAP7D3 MARVELD1 MATN2 MBNL3 MC5R MCTP2 MECOM MEGF10 MEGF11 MEGF6 MEOX1 MET METTL24 MFAP2 MFAP4 MGAM MGP MGST2 MICAL2 MID2 MKX MMP14 MMP2 MMP23B MMP25 MMRN1 MOB3C MOS MOSPD2 MOV10 MRPL36 MRRF MS4A6E MS4A8 MSC MSN MSRB3 MSX1 MSX2 MTG1 MTHFS MTM1 MTMR1 MTMR11 MUC20 MUC4 MXRA5 MXRA8 MYBPC1 MYH15 MYH9 MYL12A MYL5 MYL9 MYLIP MYO1E MYO5B MYO5C MYO7A MYOF NAT8 NAV2 NCKAP5 NDNF NEBL NEFH NEK11 NEK8 NEXN NFATC1 NFATC2 NFIA NFIC NFIX NGEF NGF NHS NHSL2 NIBAN1 NID1 NID2 NKD1 NKPD1 NKX2-5 NKX3-2 NKX6-1 NLRC5 NLRP2 NLRP7 NME8 NMI NMRAL1 NMRK2 NOD1 NPIPB15 NPPA NPPB NPPC NPR3 NQO1 NR0B1 NR3C1 NRAP NT5E NTF3 NTMT2 NTN5 NUPR1 NXT2 OASL OCA2 ODAD2 OGN OLFML1 OLFML2A OLFML2B OLIG3 OR52N4 OSBPL10 OSBPL3 OSMR OSTN OXCT2 P3H2 P4HA2 PABPC4L PABPC5 PACSIN3 PALD1 PALLD PAMR1 PAPLN PAPSS2 PARM1 PARP10 PARP12 PARP14 PARP9 PAX3 PAX7 PAX8 PBXIP1 PCARE PCBP3 PCDH18 PCDH8 PCDHA11 PCDHGA3 PCDHGB6 PCP4 PCSK5 PDE1C PDGFA PDGFB PDGFD PDIA5 PDK3 PDK4 PDLIM3 PDPN PDZK1 PEAK1 PEAR1 PERP PGA5 PGCKA1 PGM5 PGPEP1 PHACTR2 PHEX PHKA2 PHKG1 PHLDA2 PHOX2B PHYKPL PIEZO1 PIEZO2 PIGA PIPOX PIRT PITX1 PITX2 PKHD1L1 PLA2R1 PLAAT2 PLAAT3 PLAAT4 PLAC9 PLAU PLB1 PLCD4 PLCG2 PLD1 PLD2 PLD6 PLEC PLEK PLEKHA4 PLEKHF1 PLEKHG1 PLEKHG6 PLGLB2 PLK5 PLOD1 PLSCR1 PLSCR4 PLXDC1 PLXDC2 PMCH PMP22 PNPLA4 PODN PODNL1 POLL PON2 POSTN POTEF POU2AF3 POU4F1 PPARGC1A PPFIBP2 PPIC PPL PPP1R14A PPP1R14C PPP1R1B PPP1R1C PPP1R3B PPP1R3C PPP1R3G PPP4R4 PRDM13 PRDM5 PREX1 PRICKLE2 PRIMA1 PRKG1 PRND PROCR PROS1 PRPH PRPS2 PRR18 PRRX1 PRRX2 PRTFDC1 PRTG PRX PSEN2 PSMA2 PSMD5 PTF1A PTGDS PTGER2 PTGS1 PTK2B PTPN14 PTPRCAP PWWP3B PXN PYROXD2 QPRT QTGAL RAB11FIP1 RAB20 RAB32 RAB36 RAB3IL1 RAB40A RAB40AL RAET1G RAET1L RAI2 RAPGEF3 RARB RARG RASEF RASGRF2 RASSF10 RASSF3 RASSF5 RASSF9 RBM47 RBMS1 RBP1 RCN3 RD3 RDH10 RERG REST RETREG1 RETSAT RFTN2 RFX4 RGPD1 RGPD2 RGS11 RGS3 RHBDF1 RHOC RHOD RHOU RIGI RIN3 RIOX2 RIPK4 RIPPLY1 RIPPLY3 RMDN2 RNASE1 RNF181 RNF217 RNF43 RNLS ROBO3 ROR1 ROR2 RPF2 RPGR RPS6KA3 RRAD RRBP1 RREB1 RSPH4A RSPO1 RSPO2 RSPO3 RTKN RTL5 RUBCNL RUNX2 RUSF1 RYR1 S100A11 S100A13 S100A16 S100A6 S100B S1PR5 SACK1E SACK1G SAMD11 SAMD15 SAMD9 SAMD9L SAPCD1 SARDH SASH1 SCARF2 SCN1B SCUBE2 SDC2 SDSL SEC14L2 SEC14L6 SELENBP1 SELENOS SELENOV SEMA3B SEMA3C SEMA6D SERPINB6 SERPINE1 SERPINH1 SERPINI2 SESN3 SFRP4 SGMS2 SGPP2 SH3BGR SH3D19 SH3RF2 SHANK1 SHE SHISA4 SHROOM1 SHROOM4 SIX5 SKAP2 SKOR1 SLC12A1 SLC15A2 SLC17A8 SLC18A1 SLC20A2 SLC22A3 SLC22A4 SLC25A35 SLC25A43 SLC25A48 SLC25A53 SLC27A6 SLC30A8 SLC34A3 SLC38A11 SLC39A12 SLC4A11 SLC4A5 SLC5A12 SLC5A2 SLC5A9 SLC7A6 SLC7A8 SLC9A7 SLCO1A2 SLFN5 SLIT2 SLIT3 SLITRK4 SLX1A SMAD3 SMAD6 SMAD7 SMCO3 SMIM10 SMOC1 SMOC2 SNAI1 SNED1 SNTA1 SNTB1 SNX17 SOCS2 SOCS3 SOD3 SOST SOX13 SOX17 SP110 SPAG1 SPARCL1 SPATA18 SPATA6 SPEF2 SPHK1 SPON1 SPRN SPSB1 SPTLC3 SQOR SRPX SRPX2 SSC5D ST6GALNAC3 STAT6 STC2 STEAP3 STING1 STK33 STK36 STOM STRIP2 STS STUM STX11 STX4 SULF1 SULT1C2 SULT1C4 SUPT4H1 SUSD5 SV2C SWAP70 SYNC SYNDIG1 SYNE3 SYNJ2 SYNPO SYNPO2 SYPL2 SYT17 SYT2 SYT3 SYT9 SYTL4 SYTL5 TAB3 TAGLN TANC1 TAP1 TBX1 TBX15 TBX2 TBX5 TC2N TCEA3 TCEAL4 TCF12 TCF24 TCF7L1 TDRD10 TEAD3 TENM2 TENT5A TENT5B TENT5C TEX22 TFAP2A TFAP2B TFCP2L1 TFPI2 TGFB1I1 TGFB2 TGFB3 TGFBI TGFBR2 THBD THBS1 THBS2 THEMIS THNSL2 TICAM1 TIMP3 TJP1 TKTL1 TLCD2 TLN1 TLR3 TLX3 TM4SF1 TM4SF18 TMCC3 TMEM119 TMEM121 TMEM163 TMEM164 TMEM176B TMEM204 TMEM214 TMEM217 TMEM221 TMEM234 TMEM255A TMEM51 TMEM63A TMEM72 TMIE TMOD1 TMT1B TMTC1 TNFAIP2 TNFRSF10A TNFRSF10C TNFRSF10D TNFRSF11A TNFRSF11B TNFRSF12A TNFRSF1A TNFRSF21 TNK1 TNMD TNNC1 TNS3 TOM1 TOR1AIP1 TP53I13 TPBG TPCN1 TPD52L1 TPM2 TPPP3 TPST2 TRABD2B TRAM2 TRIM21 TRIM22 TRIM25 TRIM38 TRIM5 TRIM50 TRIM56 TRIM66 TRIM67 TRNP1 TRPA1 TRPC4 TRPC5OS TRPM3 TSHR TSHZ3 TSPYL5 TTN TUBA4A TWIST1 TWIST2 TXLNB TXNRD2 TXNRD3 TYMS TYW3 UAP1L1 UBA7 UBQLNL UBTD1 ULBP1 ULK4 UNC5B UNC5C USP17L1 USP18 USP43 UST UTP14A VANGL1 VASN VCL VEGFC VIPR2 VIT VMP1 VSIR VSTM4 VWA1 VWA3A VWF WARS1 WDR97 WLS WNT1 WNT10B WNT11 WNT2B WNT3 WNT3A WNT4 WNT5A WNT5B WNT9A WSCD2 WTIP WWC1 WWC2 WWTR1 XK XKR6 YBX3 ZBTB32 ZBTB7B ZC3HAV1 ZCCHC24 ZCWPW1 ZDHHC1 ZDHHC16 ZDHHC22 ZFP36L1 ZFX ZHX2 ZIC1 ZIC4 ZIC5 ZMAT1 ZNF239 ZNF275 ZNF487 ZNF518B ZNF600 ZNF621 ZNF648 ZNF703 ZNRF3

Column: NIHMS1529754-supplement-1529754_Tab_S2.xlsx-upregulated_genes_in_D2_neurons-Unnamed_1
Caption: used and a fold change threshold was set at log2 (fold change) > ±1 (**Supplementary Table 2**)
Genes (764): ABLIM2 ABLIM3 ABTB2 ACHE ACSBG1 ACSL6 ACSS1 ACTL8 ACTN2 ACTR3B ACVR1B ADAM22 ADARB2 ADCK2 ADCY1 ADCYAP1R1 ADH6 ADRA1A ADRA1B AGAP2 AHSG AJAP1 AKAIN1 AMBN AMY2B ANK2 ANKRD13B ANKS1B ANXA2R AP1G2 APOBEC3F ARAP3 ARHGAP23 ARHGAP36 ARHGEF2 ARHGEF28 ARHGEF5 ARL4D ARPP21 ARRDC4 ASAP1 ASCL1 ASIC1 ASIC2 ATP2B2 ATP2B3 ATRNL1 AVPR2 B3GAT1 B4GALNT1 BCAN BCL11A BCL11B BEST3 BEX5 BICDL1 BMP3 BST2 C11orf87 C11orf96 C15orf62 C1QL2 C1QL4 C1QTNF1 C1orf216 C2CD2L C2orf72 CACNA1B CACNA1D CACNA1E CACNA2D3 CACNB3 CACNG4 CACNG7 CACNG8 CADM4 CALCR CALN1 CALY CAMK1 CAMK2A CAMK2B CAMK2N1 CAMKV CAPN6 CASTOR2 CBFA2T3 CBX4 CCDC85A CCDC88A CCND2 CCSAP CCSER1 CD101 CD19 CDC25B CDHR1 CEACAM21 CELF2 CELF5 CHD3 CHRDL1 CHRM1 CHRNB2 CKMT1A CKMT1B CLMB CLVS2 CNKSR2 CNNM1 CNTFR CNTN1 COL11A2 COL22A1 COL5A1 CORO2B COX7B2 CPLX2 CPNE5 CPNE7 CPPED1 CRACDL CRAMP1 CRH CRYM CSAD CSMD2 CSMD3 CSPG5 CSRNP2 CTSF CYP26B1 CYP4X1 CYRIA CYTH1 DAAM2 DCLK2 DCX DDN DENND3 DIPK1C DIRAS1 DIRAS3 DISP3 DLG3 DLGAP1 DLGAP2 DLGAP3 DLK2 DLL1 DLL3 DLX1 DLX2 DLX5 DLX6 DMTN DNM1 DNM3 DOC2B DOCK9 DOK4 DPF1 DRD1 DRD2 DRP2 DSCAML1 DTX1 DUSP26 DUSP9 DYNC1I1 EBF1 EEPD1 EFEMP2 EFNA3 EFNB1 EFNB2 EGR3 EHBP1L1 ELFN2 ELMO1 ELOVL2 ENDOU EPCAM EPHA5 EPHA8 ESPL1 ETV5 F3 FAAH FABP5 FABP6 FABP7 FAIM2 FAM110B FAM221A FAM222A FAM24B FAM43B FBLN1 FBXL16 FBXO32 FBXO41 FBXW7 FGD3 FGD4 FGF19 FGFR3 FLRT2 FOSL2 FOXG1 FOXN3 FOXP1 FOXP2 FREM3 FRMPD4 FRY FZD8 GABBR1 GABBR2 GABRA1 GABRA5 GABRB3 GABRG2 GAD1 GAD2 GADD45G GAL GAREM2 GAS2L3 GAS7 GAST GCNT3 GIMAP1 GLCCI1 GLI3 GLRA2 GLS2 GNAO1 GNG4 GOLGA7B GPD1 GPR101 GPR12 GPR179 GPR26 GPR87 GPRIN3 GPSM1 GRB10 GRIA2 GRIA3 GRIK3 GRIN1 GRIN2B GRIN3A GRK5 GRM4 GRM5 GSE1 GSX2 GTSF1 GUCY1A1 H2AC12 H3C6 H4C1 HCN1 HEPH HERC3 HES5 HEY1 HHATL HLA-C HLA-G HMGA1 HNMT HOPX HOXC13 HPCA HPCAL4 HR HRH1 HS6ST2 HSPB3 HTR7 ICAM5 IFIT1B IFIT3 IGF1 IGSF11 IL17RB INF2 ING1 INPP5J INSYN1 IQCJ ISLR2 ITPK1 JAKMIP1 JMJD6 JPH1 JPH3 KCNA1 KCNA2 KCNA4 KCNA6 KCNAB1 KCNF1 KCNH3 KCNH7 KCNJ9 KCNK2 KCNQ5 KCTD13 KDM6A KIF17 KIF21B KIF26A KIF3C KIFC1 KIR3DL3 KIRREL3 KRT15 KRT39 KRTAP20-3 KRTAP5-10 L3MBTL4 LAMA4 LAMC2 LAMP5 LCN9 LGI2 LHX2 LHX6 LHX8 LIMA1 LMO3 LMO4 LMO7 LNX1 LOXHD1 LRFN5 LRIG1 LRMDA LRRC37A LRRC37A2 LRRC61 LRRC7 LRRC8B LRRD1 LRRTM2 LTBP4 LY6H LYPD8 LZTS1 MADCAM1 MAGEL2 MAOA MAP7D2 MAPK4 MAPRE2 MAPT MAT1A MATK MB21D2 MBOAT4 ME3 MEF2C MEIS2 MFSD6 MGLL MICAL1 MICOS10-NBL1 MLC1 MMD2 MMP11 MMP17 MMP28 MN1 MOB3B MOXD1 MPP1 MPPED1 MPPED2 MPV17L MRGPRE MRI1 MSANTD1 MT3 MTCL3 MTSS1 MTSS2 MXD1 MYMK MYORG MYT1L NBL1 NCAN NDRG2 NECTIN1 NEDD4L NEGR1 NETO1 NETO2 NEURL1B NEUROD2 NEUROD6 NEXMIF NFIB NGEF NIN NNAT NOL4 NPAS1 NPAS2 NPFFR2 NPNT NPTXR NPY NPY1R NR0B2 NR2E1 NR4A1 NR5A2 NRGN NRXN1 NRXN2 NRXN3 NSG2 NT5DC2 NTN4 NTRK1 NTRK3 NTS OAS2 OCM2 OLFM1 OLIG2 OR2G2 OR2G3 OR2L2 OR4F16 OR4F29 OR4F3 OR51B2 OR51B5 OR51F2 OR6C2 OR9A4 OTOA OVCH1 OXCT1 P2RY1 P2RY12 P2RY13 PACSIN1 PAG1 PAK5 PAK6 PALM2AKAP2 PANX3 PAQR6 PARP9 PBX3 PCDH1 PCDH10 PCDH11X PCDH11Y PCDH20 PCDHB11 PCDHB12 PCDHB13 PCDHB16 PCDHB8 PCYT1B PDE2A PDE4A PDE4C PDE4DIP PDE5A PDGFB PDGFRA PDHX PDYN PDZRN3 PEG10 PENK PGM2L1 PHF19 PHKA1 PHYHIP PID1 PIK3R2 PJA1 PLCB2 PLCE1 PLCXD3 PLEKHG3 PLEKHH1 PLEKHH2 PLEKHO1 PLIN4 PLPPR1 PLPPR4 PLXNA2 PLXNA4 PLXNC1 PMP2 PNCK PNMA5 PNOC POLR2J3 POU3F4 POU6F1 PPFIA2 PPM1K PPP1R16B PPP1R1B PPP2R2C PPP3R2 PRAME PRAMEF10 PRAMEF4 PRDM16 PRF1 PRICKLE1 PRKAR1B PRKCA PRKCB PRKCG PRKCH PROK2 PRRT2 PSD PSRC1 PTGFR PTPN5 PTPRN PTPRR RAB33A RAB3A RAB42 RACGAP1 RADX RAMP1 RAP1GAP RAP1GAP2 RAPGEF3 RAPGEF4 RASA4 RASAL1 RASD1 RASGEF1A RASGRF1 RASGRP2 RASSF2 RBFOX1 RBP4 REEP1 RELN RFPL1 RFPL2 RFPL3 RFTN2 RGS14 RGS3 RGS6 RHD RIMKLA RIMS4 RIPOR1 RIPOR2 RIPPLY2 RNASEL RNF112 RNF128 RNF180 ROBO1 RPP25 RPRML RPS6KL1 RTL5 RTL8A RUNDC3A RUNX1T1 RUSC1 RUSC2 RXRG SALL1 SALL3 SAMD14 SBSN SCARA3 SCG5 SCGN SCN3B SCN5A SCN8A SCRG1 SEMA3A SEMA5A SERPINA4 SERTAD4 SETBP1 SEZ6 SEZ6L SFRP1 SGIP1 SGSM1 SH2D3A SH3GL2 SH3PXD2A SH3RF3 SHANK1 SHB SHISA6 SHISA9 SHTN1 SIRPA SIRPB1 SLA SLAIN1 SLC12A4 SLC12A5 SLC16A2 SLC17A8 SLC1A1 SLC1A6 SLC25A48 SLC31A2 SLC32A1 SLC38A10 SLC38A3 SLC45A1 SLC6A1 SLC6A11 SLC6A17 SLC6A7 SLC7A2 SLC8A2 SLCO1C1 SLCO5A1 SLITRK6 SMARCD1 SMOC1 SMPD3 SNAP91 SNCAIP SNCB SNPH SNTG1 SOWAHA SOX1 SOX11 SOX30 SOX4 SOX5 SOX8 SOX9 SP140L SP8 SP9 SPHKAP SPINK6 SPINT2 SPOCK2 SPR SPRED3 SPRY2 SPRYD3 SPTB SPTBN4 SRD5A2 SREBF1 SST SSTR1 ST8SIA5 STAC2 STYK1 SYBU SYCE1 SYN1 SYN2 SYN3 SYNPR SYP SYT16 SYT3 SYT5 SYT6 SYT7 TAC1 TAC3 TAP1 TCEAL2 TCEAL5 TCF20 TCF4 TEPSIN TH THRA THRB THSD7B THY1 TIAM2 TIPE3 TLE2 TLE5 TMEM123 TMEM131L TMEM132E TMEM229B TMEM35A TMEM54 TMEM59L TMOD2 TMTC1 TMTC2 TNR TNRC6C TNS1 TNS2 TRANK1 TRIB2 TRIM3 TRIM40 TRIM46 TRIM58 TRIM9 TRPC5 TRPC7 TSHZ1 TSPAN5 TSPAN7 TSPY8 TSPYL2 TTC9B TTN UBASH3B UNC79 USP18 USP6 UTS2B VAMP2 VASH1 VAX1 VCAN VEGFB VIP VPS37B VSNL1 VSTM2A WDR76 WIPF3 WNT7A XYLT1 ZBTB17 ZCCHC12 ZEB2 ZFP28 ZNF467 ZNF470 ZNF704 ZNF71 ZNRF1

Column: NIHMS1529754-supplement-1529754_Tab_S2.xlsx-downregulated_in_D2_neurons-Unnamed_1
Caption: used and a fold change threshold was set at log2 (fold change) > ±1 (**Supplementary Table 2**)
Genes (1149): A4GALT AAGAB ABCA13 ABCA8 ABCC4 ABHD14B ABHD15 ABHD6 ABLIM1 ABTB3 ACADVL ACKR3 ACTA2 ACTL6A ACTN1 ADA2 ADAM12 ADAM28 ADAM9 ADAMTS1 ADAMTS12 ADAMTS15 ADAMTS16 ADAMTS18 ADAMTS8 ADAMTS9 ADAMTSL1 ADCY2 ADD3 ADGRL3 ADM AFF1 AGA AGPAT2 AHCYL2 AHNAK AJUBA AK8 AKAP14 ALDH1A1 ALG12 ALOX15 ALPK2 ALS2CL ALX4 AMIGO2 AMPD3 ANGPT4 ANKRD34B ANKRD6 ANO6 ANOS1 ANTXR1 ANXA1 ANXA2 ANXA5 ANXA6 AP3B1 APCDD1 APLP2 APOL2 ARHGAP18 ARID5B ARL1 ARL4A ARL9 ARMC9 ARSB ARSG ASS1 ASTN2 ATF3 ATOH8 ATP10D ATP11C ATP1A2 ATP1A4 ATP1B3 ATP2B1 ATP6V1C2 ATRAID AXIN2 AXL B3GNT5 B4GALT1 B4GALT6 B9D1 BAALC BABAM2 BAG3 BAMBI BARHL1 BARHL2 BBS4 BCAM BCAR3 BCAT1 BDH2 BGN BHLHE40 BLVRB BMP4 BMP7 BOC BTBD3 BTBD8 BTG3 C1GALT1C1 C1QTNF5 C1QTNF6 C1orf226 C21orf91 C2orf81 C5 C6orf118 C7 C9orf153 CA10 CA11 CA14 CA2 CA8 CABS1 CACHD1 CADM2 CADPS2 CALB1 CALCB CALU CAPN2 CAPSL CAPZA1 CASP6 CASP7 CAST CASZ1 CATSPERT CAVIN1 CBLN1 CC2D2A CCBE1 CCDC40 CCDC80 CCN1 CCN2 CCND1 CCNG1 CD164 CD276 CD2AP CD44 CD72 CD83 CD9 CD99 CDC20B CDH11 CDH12 CDH13 CDH18 CDH20 CDH23 CDH6 CDH7 CDH8 CDKN1A CDKN2A CDO1 CDON CELSR1 CEMIP CEMIP2 CENPW CEP112 CERS2 CFAP126 CFAP144 CFAP43 CFAP45 CFAP47 CFAP52 CFAP61 CFAP70 CFAP77 CFAP91 CFAP96 CFB CFI CHCHD5 CHD1L CHL1 CHN1 CHRM3 CHST15 CHST7 CIB1 CIMAP1B CIMAP3 CLCN5 CLDN1 CLEC19A CLIC1 CLIC6 CLU CLYBL CMKLR2 CMTM6 CNGA3 CNTN2 CNTN3 CNTN6 CNTNAP3 CNTNAP3B CNTNAP4 COBL COL18A1 COL1A1 COL26A1 COL3A1 COL4A1 COL4A5 COL4A6 COL5A2 COL5A3 COL6A2 COL6A3 COL9A1 COLEC12 COLGALT2 COMT COPG2 CORIN CP CPAMD8 CPD CPEB2 CPLX3 CPS1 CPT2 CPXM1 CRABP2 CRB2 CREB3L2 CRIP1 CRISPLD1 CRYAB CSF1 CTBS CTNNA1 CTNNB1 CTSC CTSD CTSL CTSV CUBN CUL4B CUX2 CXXC5 CYP1B1 CYP26A1 CYS1 CYSTM1 DAB2 DACH1 DAD1 DAP DAW1 DAZL DCBLD2 DCC DCDC1 DCT DDIT4L DDX59 DECR1 DENND1A DENND1B DENND2B DGKB DHRSX DHX32 DIO3 DIPK2A DISP1 DKK1 DKK2 DKK4 DKKL1 DLC1 DLK1 DMAC1 DMD DMRT3 DMRTA1 DMRTA2 DNAAF6 DNAH7 DNAI3 DNAJC4 DNALI1 DOCK1 DOCK6 DOK6 DPCD DRC1 DRC11 DRC3 DRC9 DSE DSG2 DSP DUSP16 DUSP6 DYNC2H1 EBF2 EBF3 EBPL EDIL3 EDNRB EFCAB12 EFCC1 EFEMP1 EFHB EFHD1 EHD4 EIF2AK4 EIF3E ELF4 ELN ELOVL5 EMC2 EMILIN2 EML1 EMX2 EOMES EPAS1 EPB41 EPB41L4A EPHA2 EPHA7 EPHX2 EPS8 ERBB2 ERGIC1 ERLIN2 ERVMER34-1 ESM1 ESYT1 EXT1 FAAP100 FAH FAM135A FAM20A FAM216B FAM234A FAM81B FAM89A FANK1 FAT1 FBLN2 FBLN5 FBN1 FBN2 FERD3L FEZ2 FEZF1 FEZF2 FGF18 FGFR2 FHAD1 FJX1 FKBP10 FKBP5 FKBP7 FLNB FLNC FLRT3 FMNL2 FMO1 FN1 FNDC3B FOXB1 FOXC1 FOXD1 FOXJ1 FRAS1 FREM1 FRMD6 FRZB FSTL1 FSTL5 FUCA2 FYB2 FZD1 FZD3 FZD6 G6PC3 GABRA2 GABRG1 GADD45A GALC GALNT10 GALNT12 GALNT18 GALNT5 GALNT7 GAREM1 GATAD1 GCNT1 GCSH GDF10 GDF15 GDF7 GDPD2 GFPT2 GGA2 GGCX GGH GHR GINM1 GINS3 GJA1 GJD2 GLB1 GLB1L2 GLI1 GLIS3 GM2A GMNC GMPR GNG11 GNS GPC3 GPR143 GPR37 GPR83 GPRC5B GPX1 GPX7 GPX8 GREB1 GRHL3 GRIK1 GRIN2A GRM1 GRM7 GRM8 GRN GSN GSTP1 GUCY2F GULP1 H2AC20 H3C8 HADHB HBP1 HDDC2 HEG1 HES1 HEXA HEXB HHAT HIBADH HK2 HLA-DOA HMGA2 HMGCL HOGA1 HOMEZ HOXA2 HOXA5 HOXB2 HOXB4 HOXB5 HOXB7 HOXB8 HOXB9 HOXC4 HOXD3 HOXD8 HPS5 HRC HS3ST1 HSD17B1 HSD17B2 HSD17B8 HSPA5 HSPB8 HSPG2 HTRA1 HYAL2 HYDIN ID1 ID3 IDE IFI6 IFIT1 IFITM1 IFITM2 IFT22 IFT57 IGF2 IGF2BP3 IGFBP2 IGFBP5 IGFBP7 IGSF21 IL13RA1 IL17RD IL4R IL5RA IL7R INPP5D IQCK IQGAP1 IRAG1 IRF3 IRS1 IRS4 IRX5 ISYNA1 ITGA4 ITGA5 ITGA6 ITGB1 ITGB4 ITGB5 ITIH5 ITM2B ITPKB ITPR1 JAG1 JAM2 KCNJ2 KCNMB2 KCNQ1 KCTD11 KCTD6 KDELR1 KEL KIAA0319L KIAA1217 KIF13A KIRREL1 KIZ KLHDC8B KLHDC9 KLHL14 KLHL4 KRT18 KRT75 KRT8 KRTAP5-5 LACTB2 LAMA1 LAMA2 LAMB1 LAMB2 LAMC1 LAMP2 LAPTM4B LATS2 LDHA LDLRAD3 LDLRAP1 LEF1 LEMD1 LEPR LGALS3BP LGMN LGR4 LGR5 LHFPL2 LHFPL6 LHX1 LHX5 LHX9 LIFR LINGO2 LIPA LMAN1 LMAN2L LMBRD1 LMCD1 LMNA LMX1A LMX1B LONRF3 LPL LRATD2 LRBA LRIG3 LRP10 LRP1B LRRC2 LRRC46 LRRC4C LRRC8D LRRIQ1 LRRN1 LRRN2 LRRN3 LSR LUM LXN LYN MAB21L1 MAF MAFF MAGT1 MAMDC2 MAML2 MAN1A1 MAN2A1 MAP1LC3C MAP3K19 MAP7 MAP7D3 MAPK15 MARVELD3 MASP1 MATN2 MCCC2 MCFD2 MCHR1 MDGA1 MDK MECOM MEGF10 MEGF6 MEST METRNL MFAP2 MFAP4 MGST1 MICA MID1 MIMS2 MINDY4 MINPP1 MLF1 MMP2 MMRN1 MORN5 MOV10 MRPS6 MS4A6A MS4A6E MS4A8 MSX1 MSX2 MUC21 MUC22 MUCL3 MVP MXRA5 MXRA7 MYH9 MYL9 MYLIP MYLK MYO5C MYOF NAALADL2 NAGLU NAP1L4 NCALD NCKAP5 NCSTN NDST4 NEBL NECTIN2 NECTIN3 NEFM NEK11 NEK9 NELL2 NEO1 NES NEUROD4 NFATC4 NHLH1 NHS NHSL3 NID2 NKAP NKX2-2 NKX3-2 NLGN1 NOD1 NOTCH3 NOVA1 NPC2 NPHP3 NPLOC4 NQO1 NR2F1 NR2F2 NR3C2 NRAP NRN1 NRP1 NT5DC1 NTF3 NTPCR NUAK1 NUAK2 NUDT16 NWD1 OCA2 OCLN OLFM3 OLFML3 OLIG3 OR6C4 ORAI3 OSBPL1A OSBPL3 OTOS OTX1 OTX2 P3H1 P3H2 P3H3 P3H4 P4HA1 P4HA2 PACRG PALLD PAM PAPPA2 PAPSS2 PARM1 PARN PARP12 PAX3 PAX6 PBXIP1 PCCA PCDH7 PCDH9 PCSK1 PCSK5 PDGFD PDIA3 PDIA4 PDIA5 PDIA6 PDLIM5 PDLIM7 PECAM1 PERP PEX19 PEX2 PGAP6 PGM5 PGRMC1 PHACTR2 PHF10 PIAS3 PIGN PIGO PIGS PIH1D2 PIPOX PLAG1 PLCD4 PLCH1 PLD1 PLD2 PLD6 PLEKHA4 PLEKHA6 PLEKHG1 PLIN3 PLOD2 PLTP PLXDC2 PMCH PMEL PMP22 PNPLA4 POMT2 PON2 POU6F2 PPIC PPP2R1B PRCP PRDM12 PRDX3 PRDX4 PRDX6 PRKCQ PRKG1 PROCR PRODH PROS1 PRPH PRR29 PRSS12 PRSS23 PRSS35 PRTG PRUNE2 PRX PSAT1 PSEN2 PSORS1C1 PTF1A PTGR1 PTGS1 PTK7 PTPN13 PTPN14 PTPRG PTPRK PTPRO PTPRU PTX3 PYGM RAB11FIP1 RAB32 RAB34 RAB38 RAP1B RASGRP1 RASSF4 RASSF9 RBM20 RBM47 RBMS1 RBP1 RCN1 RDH10 REEP3 RETSAT RFTN1 RFX2 RGS16 RGS4 RGS5 RHBDF1 RHOBTB1 RHOC RHOH RHOU RHPN2 RIN2 RIOX2 RNF13 RNF182 RNF43 ROR1 ROR2 RPL12 RPL36 RPL39 RPS14 RPS26 RPS27 RRAGD RREB1 RSPH4A RSPO1 RSPO2 RSPO3 RTKN RYR3 S100A11 S100A13 S100B S1PR2 SAMD11 SAMD3 SAMD5 SASH1 SAT1 SAXO6 SCD5 SCPEP1 SCUBE2 SCUBE3 SDC2 SDK1 SDK2 SDSL SEC11A SELENOP SEMA3D SEMA6A SERF2 SERINC2 SERINC5 SERPINA3 SERPINA5 SERPINB8 SERPINE1 SERPINE2 SERPINF1 SERPING1 SERPINH1 SESN1 SESN3 SETD6 SFMBT2 SFRP2 SGCD SGSH SH3BP4 SH3D19 SHC1 SHMT1 SHOX2 SHROOM3 SHROOM4 SIAE SIDT1 SIL1 SINHCAF SIPA1L2 SIX5 SLC12A7 SLC16A3 SLC17A6 SLC18A1 SLC25A13 SLC25A35 SLC26A11 SLC2A1 SLC35F5 SLC39A1 SLC39A10 SLC41A1 SLC44A2 SLC4A2 SLC4A5 SLC50A1 SLC5A3 SLC66A3 SLC67A1 SLC7A8 SLC9D1 SLF2 SLFN5 SLIT2 SLIT3 SMAD3 SMAD6 SMO SMPD2 SNTB1 SNX9 SORCS1 SORCS2 SORCS3 SOX13 SOX3 SP5 SPAG6 SPAG8 SPARC SPARCL1 SPART SPATA12 SPATA17 SPATA20 SPATS2L SPEF2 SPG21 SPRY1 SPTLC3 SRPX2 ST3GAL1 ST6GALNAC3 ST6GALNAC5 STAT3 STATH STEEP1 STK3 STK32A STK33 STK36 STOML3 STON1 STON1-GTF2A1L STT3A STT3B STYXL1 SUCLG2 SULF1 SULF2 SULT1A1 SUMF1 SUPT3H SUSD5 SVIP SYT4 SYTL4 TAB2 TAGLN TANC1 TARP TAS2R5 TBR1 TCF7 TCF7L1 TCF7L2 TCN2 TCTN1 TCTN3 TDRD3 TECR TEKT1 TENM2 TFAP2B TGDS TGFBR2 TGFBR3 TGIF1 THBS1 THBS2 THBS4 THNSL2 TLX3 TM4SF1 TM4SF18 TM9SF1 TMED1 TMED10 TMED4 TMEM106C TMEM109 TMEM168 TMEM178A TMEM179B TMEM200A TMEM205 TMEM38B TMEM47 TMEM64 TMEM67 TMEM74 TMOD3 TMT1B TMTC4 TNFRSF11B TNFRSF12A TNFRSF19 TNFRSF1A TNFRSF21 TNMD TNNC1 TNNI1 TOM1L1 TOX TP53I13 TP73 TPBG TPD52L1 TPM2 TPP1 TPST2 TRABD2B TRAM1 TRAM2 TREX1 TRH TRIM38 TRIM45 TRIM48 TRPM3 TRPM7 TSHZ2 TSPAN18 TSPAN4 TSPAN6 TTC12 TTR TTYH2 TUSC3 TWIST1 UACA UBE2A UBE2E2 UBE2E3 UNC5B UNC5C UNC93B1 UNCX UPF3B UST VANGL1 VASP VAV3 VCL VGLL3 VSTM4 VTN VWA1 VWA3A VWA5A WASF2 WDFY2 WDR49 WDR54 WDR93 WFS1 WIF1 WIPI1 WLS WNT2B WNT3 WNT4 WNT5A WNT7B WNT8B WWC2 XBP1 XYLT2 YAP1 YBX3 ZDBF2 ZDHHC1 ZFHX4 ZFP36L1 ZFPM2 ZFYVE16 ZIC1 ZIC2 ZIC3 ZIC4 ZIC5 ZKSCAN7 ZMYND10 ZNF16 ZNF185 ZNF229 ZNF423 ZNF441 ZNF518B ZNF521 ZNF528 ZNF544 ZNF558 ZNF582 ZNF69 ZNF717 ZNF772 ZNRF3
